Paper: PMC5756368
Source: Rummagene, which extracts columns of genes from supplementary tables. Genes are given as human symbols even where the study used another organism, and not in the table's order.

Column: 13148_2017_435_MOESM2_ESM.xlsx-Table_S1-Unnamed_1
Caption: in the meta-analysis of the three cohorts (Manhattan and QQ-plot, Fig. 1; Additional file **2**)  CpG sites with p < 1E−7 in this youth and young adult study. Table S2. Performance of the 55 CpG sites in neutrophils. Table S3. Association of the 55 CpG sites with cardiometabolic traits without adjustment of obesity/BMI. Table S4. The significant associations between CpG sites and metabolic traits after the adjustment of obesity/BMI. Table S5. DNA methylation, gene expression, and obesity. Table S6. Significantly enriched pathways (FDR < 0.05). Table S7. Replication of previous reported CpG sites identified in middle-aged and elderly population. (XLSX 64 kb)
Genes (52): AKAP10 ALAS1 ANKRD33B BCL3 BCL6 CHST11 CISH CRELD2 CRHR2 DAPK2 DCN DOK2 FBRSL1 FBXL18 GPRIN3 ICAM5 LAG3 LMNA LOXL2 MAFG MAP3K2 MIDEAS NFE2L2 NOX4 NRXN2 PIK3IP1 PLAAT2 PLCH1 PLEKHG6 PLXDC1 PPP1R18 PRICKLE4 PROC PRR5L RARRES1 RIMS2 S100A2 SAMD12 SBNO2 SDF4 SKI SMG6 SOCS3 SOX6 SYNJ2 TNFRSF4 TNIP2 TRAF2 UFM1 VMP1 VPS25 WEE1

Column: 13148_2017_435_MOESM2_ESM.xlsx-Table_S2-Unnamed_1
Genes (40): AKAP10 ALAS1 ANKRD33B BCL3 BCL6 CHST11 CISH CRELD2 CRHR2 DAPK2 DCN DOK2 FBRSL1 GPRIN3 LMNA LOXL2 MAFG MAP3K2 MIDEAS NFE2L2 PIK3IP1 PLAAT2 PLCH1 PLEKHG6 PLXDC1 PRICKLE4 PRR5L RIMS2 SAMD12 SBNO2 SDF4 SMG6 SOCS3 SOX6 SYNJ2 TNIP2 UFM1 VMP1 VPS25 WEE1

Column: 13148_2017_435_MOESM2_ESM.xlsx-Table_S3-Unnamed_1
Genes (41): AKAP10 ALAS1 ANKRD33B BCL3 BCL6 CHST11 CISH CRELD2 CRHR2 DAPK2 DCN DOK2 FBRSL1 GPRIN3 LMNA LOXL2 MAFG MAP3K2 MIDEAS NFE2L2 NOX4 PIK3IP1 PLAAT2 PLCH1 PLEKHG6 PLXDC1 PRICKLE4 PRR5L RIMS2 SAMD12 SBNO2 SDF4 SMG6 SOCS3 SOX6 SYNJ2 TNIP2 UFM1 VMP1 VPS25 WEE1

Column: 13148_2017_435_MOESM2_ESM.xlsx-Table_S4-Unnamed_1
Genes (8): BCL3 CRELD2 MAFG MAP3K2 PRR5L SAMD12 SYNJ2 UFM1

Column: 13148_2017_435_MOESM2_ESM.xlsx-Table_S5-Unnamed_1
Genes (12): BCL3 CISH CRELD2 CRHR2 MAFG MAP3K2 PLAAT2 PLXDC1 SAMD12 SBNO2 SDF4 SOCS3

Column: 13148_2017_435_MOESM2_ESM.xlsx-Table_S5-Unnamed_2
Genes (17): BCL3 CISH EXT1 GPX4 HEMK1 KLF4 LASP1 MAP3K2 NOD1 PIM3 PLAAT2 RPL19 RPL23 SIRT7 SOCS3 TK1 TNFRSF4

Column: 13148_2017_435_MOESM2_ESM.xlsx-Table_S7-Unnamed_1
Genes (201): ABCC5 ABCG1 ACADVL ACKR1 ACOX2 ACSBG1 ADORA2A AHDC1 AHRR AIM2 AKAP10 ANAPC16 ANGPT4 ANKRD11 ANKRD33B ANXA1 APBA2 AQP3 ARID1B ATG4D ATP10A AXIN1 B3GNT7 BBS2 BCAN BCL3 BCL6 BCL9L BCO2 BEND7 BSCL2 CARD10 CBFA2T3 CD247 CD38 CD82 CDC42EP3 CEP135 CHD3 CHLSN CIROZ CLMP CLUH CNTN1 COASY CPNE6 CPSF4L CPT1A CREB3L3 CRELD2 CRHR2 CRTC2 CSNK2B CTSD CUX1 DAPK2 DAZAP1 DCN DEDD2 DENND4B DHCR24 DLEC1 DMTN DPEP2 DRAM1 EAF2 EEFSEC EFCC1 ELOVL3 EML5 ETV4 EXOC2 FAM53B FLT4 FSD2 GABBR1 GOLIM4 GPR15LG GPR68 GSE1 HDAC4 HIF3A HOXA3 HSPA2 ICA1 IGFBP6 IL12B IL5RA JARID2 KCNQ1 KDM2B KIAA0319L KLF13 KLHL18 KRT80 LBH LDB1 LGALS3BP LMNA LOXL2 LPIN1 MAD1L1 MAF MAN2A2 MAP3K2 MEOX1 MIDEAS MUC4 MYO5C MYO9B NACC2 NFATC2IP NFE2L1 NFE2L2 NFIA NFKBIE NHERF1 NHERF2 NOD2 NPM1 NT5DC2 P4HB PAFAH1B1 PAG1 PBX1 PCGF5 PDE4DIP PHGDH PHOSPHO1 PIK3IP1 PKN1 PLBD1 PRDM11 PRICKLE2 PRR5L PRRC2B PTPRE RAB40C RALB RARA RFC2 RHBDF2 RMI2 RNASE10 RNF145 ROPN1L RPL10L RPS6KA2 S100A2 S1PR1 SBNO2 SDF4 SH2B2 SLC11A1 SLC16A3 SLC1A5 SLC34A1 SLC41A1 SLC43A1 SLC45A4 SLC7A11 SLC7A5 SLCO3A1 SMARCA4 SMC3 SND1 SNX20 SOCS3 SPIRE2 SREBF1 ST7 STING1 STK40 SULT1C2 SYNGR1 SYNJ2 SZRD1 TAB1 TGFA TIE1 TMEM63A TOX2 TRIO TRIP6 UBAC1 UBE2L5 UFM1 UGGT1 UPF1 USP22 VMP1 VPS25 WRAP73 ZC3H14 ZC3H3 ZEB2 ZNF48 ZNF710 ZNF862 ZPLD1 ZZEF1
